Paper: PMC10778712
Source: Rummagene, which extracts columns of genes from supplementary tables. Genes are given as human symbols even where the study used another organism, and not in the table's order.

Column: ijms-25-00105.nxml--Target
Caption: have compiled the most recent and promising pre-clinical studies (Table 1) and clinical trials (**Table 2**)  Compilation of clinical trials conducted in SCLC patients. OS: Overall survival, PSF: Progression-free survivalOncogenic transcriptionPARPATRChk1WEE1ArginineBCR-ABL, PDGFR, c-KitEZH2VEGFR, PDGFR and c-KitBCL2GM1LSD1DLL3CREBBPVEFGRVEGFVEGFR2
Genes (9): ATR, BCL2, CREBBP, DLL3, EZH2, KDM1A, KDR, VEGFA, WEE1
